Paper: PMC13563373
Gene lists read by software from the paper's tables and supplementary files (Rummagene). Names were converted to human gene symbols, whatever the organism studied; row order is not kept.

Column: CTM2-16-e70815-s004.xlsx-Sheet1-Unnamed_1
Genes (52): MBD3L1, IQGAP3, TFAM, ITGB3BP, VCL, PYCARD, MARCKSL1, ODC1, FXR1, TMEM134, IL2, TRIM37, AZIN1, AHI1, PLA2G1B, PPARGC1A, EEF2, CSN1S1, NCAM1, PLA2G2F, PLA2G2A, IL6, PRKAR2A, DNAJB8, MAPK9, HDGF, SPATA13, AGAP1, PLA2G2D, CXCL1, NFE2L2, DNAI3, TUBB2A, CYLD, PLA2G10, PLA2G3, MT-ND1, ATP8A2, OPA1, DCDC2C, SPTAN1, PRKACB, TULP2, PLA2G5, PRKAR2B, MARCKS, TLN1, PDE7B, MFN1, ROCK1, AZIN2, GAPDH
